Source: Rummagene, which extracts columns of genes from supplementary tables. Genes are given as human symbols even where the study used another organism, and not in the table's order.

Genes (15): DSG3, ATP1B2, SHISAL2A, SLC35E3, OR10A3, PFKFB3, DIP2B, SMURF2, DHRS3, YAP1, JAKMIP3, VARS2, RRP1, CCDC9, CAT
Column: oncotarget-07-28976.nxml--Gene_Symbol
Caption: following two weeks of vehicle DMSO control vs. cisplatin treatment in surviving cells (Figure **1**)  Top 20 primary screen hits in the cisplatin screenDHRS3DIP2BHCN2, LOC100134399RRP1PFKFB3DSG3AURKA, AURKAPS1SMURF2JAKMIP3YAP1C6orf140 Or GLYATL3SLC35E3ATP1B2CCDC9CATVARS2LOC150577FAM159AOR10A3

Paper: PMC5045371
